Source: Rummagene, which extracts columns of genes from supplementary tables. Genes are given as human symbols even where the study used another organism, and not in the table's order.

Genes (1280): NBEAL1, PRH2, GTF2IRD1, PLRG1, TARS1, SYNPO2, EIF2AK2, CAND1, NSD2, BCCIP, ZNF622, ROCK2, CHAMP1, CLK3, RBMX2, TOP2A, SH3GL1, FTSJ1, ARFGAP2, CEP85, CIP2A, ECH1, NUP85, C8orf33, ABCB1, MAPK1, VPS39, NIT1, COPG1, PRP4K, ING3, CCNB1, DDX56, KRABD2, CTNNBL1, SNX3, YAP1, PTGES3, CDA, PARD3B, MLST8, SRF, THEMIS, HDAC1, ELMO2, POM121C, ANO6, SC5D, UBE2V2, SBDS, TPT1, ABCE1, CRIP2, PNN, KIF3B, XPC, COL7A1, SPECC1, MORF4L1, LSM12, NUP107, CLPB, ZNF593, CLINT1, TRIM5, CDC42EP1, MRPL16, UBAP2, MYO1D, CRK, POLR1B, SKIC2, PELP1, BMI1, RAB13, FAM120C, PLIN4, PPWD1, XPO5, MACF1, EIF4E, KIRREL1, DLG1, SPR, KHDRBS3, H3C8, GNL2, BCLAF1, N4BP3, MSH6, CUL2, THOC2, TBX2, NDUFAF2, DNAH3, SEC63, CDK1, LCTL, PDS5B, LIMK2, MRPL54, DHX16, UPP1, WBP2, WNK2, MXRA5, C19orf53, SOAT1, NASP, RSRC1, DYRK1A, PRMT3, GTF2F1, STK26, SGPL1, MAFB, MKI67, UTP18, VPS25, LRRC8C, SAP18, TNIP1, GTF2I, SSRP1, ACAD9, RGPD8, KIF3A, INPPL1, USP24, ARHGDIB, GTF2H1, H3C2, LACTB, AUTS2, CTCF, PTPN11, DNMT1, ZCRB1, THOC5, CPNE2, SLC4A1AP, DLGAP5, SART3, PAK1IP1, CYP2R1, OPHN1, CSNK2A1, DIP2B, DHX30, OGDH, DECR2, NPAT, PPP4R3C, RASA3, HEXIM1, DNAAF5, COTL1, RPL37, MRPS18A, PSMC4, TLE2, LUC7L, MBD3, DNPEP, MTOR, EXOC7, SUMO2, WWC1, CTBP1, HYCC1, MSH2, UBE2C, PLIN3, TNPO3, MAZ, MED31, PLA2R1, JAKMIP2, AFG3L2, CT55, MRPL23, MRPL43, PMPCA, SMPD4, HNRNPLL, RPL22L1, ARHGEF6, ELP5, ARAP1, MYO1G, TFCP2, GLE1, DRP2, COL5A1, ATP6V1G1, RRM1, UTP6, TOX, CALB2, ENY2, PPFIA1, CSNK1E, LRRC8E, DTD1, PHLDB2, SST, NOP16, UHRF1, IFT38, DNAJB1, NAA15, LYN, AHCYL1, ZC3HC1, OTULINL, AMD1, CSNK1D, CCDC57, ABCA13, DENR, DDX18, TUBGCP3, ESYT2, SBF1, CUL4A, CDC73, PPP2R5E, TRIM33, ATAD2, DHX37, PSMD3, CHLSN, RSL1D1, MIX23, BRD3, CAMSAP2, STAT6, CACHD1, CPNE8, DAPK3, BCL10, RRAS2, SIPA1L3, GTPBP1, PPP2R3A, KLHL25, AASS, ZNF148, UBA6, USP3, EMG1, CUL1, AMOTL1, MED15, CELA3A, TAGLN3, NBEAL2, RNF113A, GNPAT, PTPN14, IPO7, TTC3, UNC93B1, NCR3, LARP4, EIF3K, PDS5A, FN3KRP, MESD, FAM13B, HK2, SKIC8, MRPL2, TRIM14, PARVA, FASTKD3, STX4, DCTN2, RRP8, HARS1, SRSF4, ZC3HAV1, DNAJA1, RANBP10, UPF3B, GNA14, MAP3K7, CDH5, CORO2B, OSGEP, CARS1, PKP4, KMT2C, COL18A1, NAP1L1, PRMT1, ANKAR, BANP, SNX18, MED8, EXOSC6, OTUD7B, GTF3C4, STAT3, CDC42BPB, PSME2, COL17A1, BCAS2, GFPT1, DMAP1, FRS2, ATXN10, CEBPB, SMCHD1, AP1S2, PKN2, NSA2, LENG1, CSNK2B, SS18L1, NIP7, SPRY1, ATG4A, FHL3, CIRSR, NXF1, RBM22, MRPL37, ZNF547, ACSL5, ZC3H6, CWC25, NCAPH, MON2, ABI1, UBE2M, MVB12A, RAE1, STOM, FRY, VAPB, CORO7, GSTO1, CTTNBP2NL, COL5A3, RPF2, PPID, AHNAK2, UBXN1, EIF4B, FAM162A, JPT1, CARHSP1, TXNRD1, HDAC2, JPH1, NUP62, TBL2, PRRC2A, AGTRAP, AFF4, FAM168A, AP1S1, E2F7, SSR3, MBNL3, CNDP2, FLOT2, CMTR1, SCML2, INSRR, GUCY1B1, SURF4, CDK2, MEAK7, TXNDC9, AKR1C3, TM9SF3, PCMT1, S100A13, NOMO1, BSCL2, NUP35, UFM1, TMED9, LRRC8A, SRGAP1, TRAFD1, FKBP15, ASPSCR1, RAD50, ZNF219, PRMT5, PCDHGA7, TBC1D5, WIPF2, GJA10, SEC24D, PCID2, MUC2, OR52N2, BUD31, RCSD1, SPC24, RAB3GAP1, USP38, PKP3, POLR2L, HMGB3, CACTIN, DNAJC7, PRKCI, SMARCA4, ITGA2, JAK1, DNAJA3, ACTR1B, LDLRAP1, IGLL5, NNMT, RASAL2, TBCA, MNAT1, DMXL1, TRMT1L, UTRN, AFAP1L2, TCF25, PPP4R3A, ACOT9, MTMR6, KHDC4, REXO4, MCM10, SUGP2, CAAP1, SMG8, AK1, DFFA, RALYL, GPX1, ORC5, TNRC18, EEF1AKMT4, DOCK10, RBM3, MAP4K5, STRIP1, RIMS1, FAM50A, PREB, BICD2, TPR, MCM4, ZPR1, SCYL3, EMC1, PPIL3, SRSF11, MAGOH, TFR2, PSMD11, DNAH9, ADD1, DYNLT1, GAK, DEF6, PLCD1, PHF8, POLR1C, NRDE2, DDX46, SON, H3C7, EEF1AKMT4-ECE2, MCMBP, ZHX1, NUP188, FAM32A, INTS6, KIAA1671, TJAP1, SRPRA, SLC27A4, TWF2, SENP3, RBM27, CNOT9, MAP3K11, EPN1, NBN, DDX50, H3C1, STX5, PSMA7, ETS1, PIK3R4, GEMIN7, TTLL12, OLA1, SREK1IP1, CHST10, PSMC1, PIKFYVE, ALDH7A1, MAP2, GLUD1, MSI2, SMARCA2, GTF2E1, MAU2, CUL3, PRPS2, FOSL1, LONP1, PFDN2, SMAD3, EIF3J, SUMO3, WBP4, RSRC2, DPM1, MOV10, MTREX, KNL1, UTP14A, BSG, EFL1, ANHX, KPNA4, PROSER2, RIOX1, BOLA2B, SPTA1, CORO2A, TRIM26, TANC2, GLRX3, CD86, LCP1, OR51B6, VCPIP1, DDX41, ERCC2, MCM2, ESAM, GEMIN8, TAS1R2, PSD, SRP54, POLR3A, ACTL6A, USP5, CAMK2A, PIN1, NOTCH2NLA, IGBP1, PXN, NUF2, SLC33A1, NEDD4, ATP6V1B2, WDHD1, CDK17, TRAF3IP3, PTCD3, ALKBH5, NDUFA9, PSMD1, ANAPC7, RAD21, SH2D2A, DKC1, MINK1, NHERF1, LXN, DNAJC11, PARN, SRGAP2, ZNF469, CRYBG1, NUP93, CPD, PRKACA, TMOD2, IL18, NFIC, SDCBP, ANKFY1, SRP72, RAB32, FAM76B, PCSK2, EPYC, NCBP2, CPSF6, EHD1, ERCC4, DERPC, TRAM2, ZRANB2, PDCD10, EHD4, GPA33, THOC6, FUT8, MYOF, ZC3H14, DGCR6, DDX3X, MRPS11, RYR2, DNM2, TCOF1, SCOC, IMPA2, RFC5, SNAP23, ECHDC1, TFG, CLTB, H3-5, AMOTL2, EPG5, FYTTD1, WRNIP1, EHMT1, AFDN, BRIX1, AGTPBP1, EIF2B4, NOB1, RIC1, ACP1, TERF2IP, KCTD18, MTPAP, MAOB, MIDEAS, SLC25A3, PDZD2, BRD2, TAF6, MAOA, BABAM2, PKHD1L1, AP1B1, LBR, ZCCHC17, GSK3A, TRIP10, NKAP, CYB5R3, DST, YAF2, ECE2, CAPN1, UACA, CEP170, AAAS, STXBP3, SH3TC1, DROSHA, GPHRA, GNL1, PSME3IP1, CAMSAP1, TXNIP, GSPT1, FTSJ3, JMJD1C, CHD8, RIC8A, UAP1L1, MARF1, NDUFS1, SLC7A5, SYNE1, SP100, PDAP1, TP53BP2, DSG2, OGFR, COMMD4, RELN, CBX8, ATL3, LRRC40, XPOT, PRPF4, BCL11A, ABCC5, MTPN, ATP10B, PFDN6, HSPA4, COPE, PSMA3, ARFGAP3, WNK1, ACAA1, PHC2, PRH1, ANXA4, SMC4, HBS1L, MED12L, LRRC8B, ME2, THTPA, ITGA6, GTF2B, UBE2E2, GTF3C3, H2AC1, CWC27, USP15, HGS, WDR70, NTPCR, TECR, PPIG, TRPS1, LMF2, NCBP1, ZC3H7A, PTPN23, CPSF2, CHMP5, MRPL40, SPART, SRCIN1, SNRNP70, RBBP6, NACA2, TP53, SPATS2L, ATP6V1A, ADGRV1, ADSL, DRG1, MBD2, RBBP4, PUM2, AAR2, SWAP70, IRS1, TNFSF9, BRD4, SERF2, CDK12, CCDC47, HSPBP1, EMC8, RASAL3, WAC, H3C12, SNRNP200, CARD6, PDHA1, SKA3, COPS5, ERC1, NDRG3, RAPH1, SUCLG1, ARID3B, CCAR2, NUDCD2, CCDC9, HDLBP, A2M, PACS2, RBM25, SAP30BP, PEBP1, RPL36AL, CDC42BPA, ASCC2, GSK3B, ZSCAN32, CAPNS1, TAF4, MAP7D1, CPT1A, SMARCE1, AKAP17A, PSMD4, EDC3, UBA2, GPC4, GAN, CCNK, SEPTIN8, ABLIM1, IARS2, AHCTF1, AMPD3, MARK3, NCAPD2, PRCC, NEB, SRSF8, SECISBP2, SIPA1, PRKCA, LLPH, RNF2, STOML2, CAPG, FRMPD1, SMARCA5, SOWAHC, CGGBP1, ACAT1, SREK1, DNMBP, FREM2, BAHD1, MAML1, CHCHD3, SPIN3, ACSL3, GTF2H3, SF3A2, IL3RA, CNOT3, H2AC7, PPP6C, ATAD3A, FBLIM1, TOMM40, KIAA1217, SCAF11, VBP1, ASPH, CDKN2AIP, CENPV, TSPYL1, ALDH16A1, H2AC20, THBS1, ACAT2, RIOX2, HCFC1, PTPN12, SH3KBP1, SMG1, ESYT1, WASHC2A, AASDHPPT, MLKL, TMEM33, H3C6, SRRM1, MLF1, MPZ, VEZF1, ENAM, MYBPH, WARS1, TNIK, DNTTIP2, ATP6V1E1, AGFG1, NKAPL, PSMA1, SMCR8, TUBG1, BLVRB, ATP1A1, CENPF, ADD3, TSN, TMPRSS11A, TOR1AIP1, C9orf78, MAGT1, RTRAF, CNOT6, ARHGEF18, PCLAF, SEPTIN11, NHERF2, SMARCD3, LMAN1, ZMYND8, FEN1, CPSF3, EHBP1L1, SARS2, SHFL, C21orf140, NEMF, MEPCE, WDR75, GEMIN4, NAA11, KLF16, TBCE, NEBL, H2AC4, PACSIN2, PCSK1, YTHDC1, EIF4G2, ABT1, PTPRN2, RFX2, CASP4, RERE, ESCO2, TASOR2, OCIAD1, SYNJ2, NELFA, PSMD13, ITCH, ESRP1, CSNK1A1, RPTOR, RUNX1, NGEF, UBE2N, NDUFS2, MYOZ1, SMARCB1, MRPS12, DIAPH1, C9orf43, EP300, AKAP12, PPFIBP1, WASF2, TET2, JUNB, LZTS3, GPATCH8, SETD1A, HLA-B, MMGT1, SMARCC1, PWP2, HYPK, NOC4L, MRPS25, UBAC2, TRMT61A, ABCF2, PRKCD, TRIM32, SCRN1, MPHOSPH8, LRBA, UBP1, TJP2, MRPL13, BRCA1, RFC3, USP48, YARS1, SEC11A, TINAGL1, CDCA2, ATXN7, RPA3, MYO1E, CIDEB, CSTF3, DNTTIP1, DDX39B, TMA7, DCUN1D5, MOCS2, RNF111, LRRC47, C4A, AKR7L, ALG9, TNS1, LUC7L3, CLASP2, RNASEH2C, TMED10, HSPH1, ARHGAP12, RPRD1B, SMC1A, SRSF10, COPS3, VRK1, AP2S1, RCL1, EIF3C, CEP55, EXOSC3, CERKL, RPL36A, REPIN1, EIF3A, DNAH10, SEC24A, PPP1R13L, SMARCD2, BPTF, APOC3, CFAP20, ERCC3, ITGB1, HRG, DCTN1, ELP4, MUC16, MACO1, PMPCB, SLTM, DCTN3, ZFP42, PNPLA6, CLNS1A, PHB1, CLIP1, CBX1, TMCC1, MUC5AC, PNMA1, ACAA2, CHD3, BAIAP2, SQSTM1, ADGRD1, RAB21, THOC7, TOLLIP, TRAF2, LATS2, POLB, MGST1, MBD6, NAV1, CHORDC1, DPYS, GTPBP4, SUGP1, ZC3H15, ZC3H11A, MIER2, IFIT1, RNF20, SUPT5H, IPO5, DERL2, PLCG1, USP9X, H3C10, FOXJ3, DUSP3, SNX33, DPY30, TLK1, COMMD9, CCAR1, GCFC2, DNAJC2, GTF2E2, RAB3GAP2, PALS1, THUMPD1, PINX1, RIMOC1, WDR6, MTUS2, ZFHX4, YTHDF2, MRPL22, GFPT2, HMGN3, H2AC8, NUP155, PKN1, GRSF1, MAGED1, AP2A2, BPIFA3, ARK2N, CDKAL1, TCEAL6, RBM47, MRPL3, POLR2C, GATAD2B, MID2, IQGAP3, DNAJC17, PES1, H2AC12, NKTR, CCDC124, KAZN, FRMD6, PFKM, APBB1IP, AP1M1, IFRD1, EXOC4, PAFAH1B1, PYGO2, ESRRB, SYNE2, CDK18, TYMS, SELENOK, POLD3, CCDC88B, H3C4, CREB5, TRPC7, PICALM, TMEM209, ATN1, H1-4, RTTN, FKBP3, SHROOM3, THOC1, HDGF, ANP32E, DDX47, HSD17B10, NUSAP1, RBM33, FADS2, STAM, SORBS3, PPP1R13B, AGPS, ACTR3C, ERVFRD-1, BCAP31, GET3, GATAD2A, RBM5, NEK9, C19orf47, SRSF5, CWC22, STK10, RPS6KA4, GMFG, ADNP, LAS1L, DHX29, RTCB, NCBP3, CCDC22, PAX7, SLC25A24, VDAC1, TRAM1, PLEKHG3, ZFAND1, GSE1, LCN6, CDC27, RBM26, H3C11, MRPL46, GEMIN5, PRKAG1, RGS10, PRKAA1, YTHDF3, ASTE1, LEO1, MARCHF7, FMNL1, MAT2A, CCNT2, DNAJC8, RAPGEF2, RFC4, CIAO2B, STK25, SUPT16H, DDX27, SBNO1, GOLGA5, CBFB, VPS37B, CBL, RABEP2, CIMAP2, PCM1, KCTD5, ZC2HC1A, PCNA, NFKB2, SMC2, MAP4K4, NCOR2, NUP160, TREX1, TOR4A, H2AC21, TACC3, ARHGDIA, ACACA, PTBP3, ANKRD12, FXR1, ACIN1, YES1, STAG2, MRPS31, CAPSL, TRIM47, FCHSD1, HIF1A, PDLIM2, TRIP11, DNA2, CEBPA, DUSP23, MALSU1, ROCK1, ABHD14B, STK11IP, SCFD1, FBRS, CD2BP2, ADK, LDAF1, METAP2, EEIG2, DCTN4, OGA, IRF2BP1, LSR, SARNP, BBX, RBMS1, LIMCH1, MRGBP, H3C3, TIMM50, ZNF316, CFDP1, UBR5, SLAIN2, BOLA2, NUP214, CHST6, CENPB, TRIR, MTCL2, ATP5MF, CDH4, FAM50B, DHX35, P4HA1, RAMAC, NAP1L4, SMAP1, API5, TRIM25, DOHH, NIPSNAP1, EXOSC1, SPATA2, SCRIB, IRF2BPL, SMG9, MAPK14, ZNF444, GSPT2, NKRF, ANKS1A, KIAA1549L, NIBAN2, EXOC5
Column: 44318_2025_447_MOESM11_ESM.xlsx-Summary_Table_CRAPome_filtered-Unnamed_0; 44318_2025_447_MOESM13_ESM.xlsx-All_sample_scoring-Unnamed_0

Genes (951): TPM1, MYL1, KRT24, EZR, MCCC2, SSBP1, EIF6, PHLDA2, MSN, ZNF90, IGFBP7, KRT75, RAB39B, SPRR2A, RPS18, CCT8, UQCRH, RPN2, KRT81, P4HB, SKP1, HNRNPM, RPS24, RPL21, CALM2, SERPINB3, HMGN4, ALDOA, YWHAB, CAV1, SNTB2, H2AC12, PLS3, ZMYM3, IMPDH2, GAPDHS, LCE1E, DBN1, KRT4, SETSIP, RACK1, LCE2C, GANAB, H4C11, RPS3A, ILF2, RPL29, CLIC1, G3BP1, H1-2, KRTAP9-2, KRT72, RAB8B, C6, TUBB4B, RAC1, H3C1, MYH1, APOA1, TKT, KRT19, PRDX6, RPL12, H3-3B, DBF4B, SERBP1, DEK, YWHAH, PCBP3, CCN1, KRTAP9-9, FHL1, PSMA6, CCT7, KRT6C, AZGP1, KRT84, KRT14, EFHD1, TRA2B, RPS4Y1, H2AC25, KRT12, CALR, DSC1, SRSF7, RPS20, LRRFIP1, HNRNPA1, HNRNPA0, PPIA, RPS29, EWSR1, MYO6, LIMA1, KRT85, NDUFA10, NUP37, ST13, RUVBL1, SF3B1, KRT6A, H3C8, RPL11, YWHAG, PRDX2, TAGLN, YBX1, CWC15, PSMD6, RAB35, STMN2, PPP1CB, TUBB2A, HBD, EIF1, PDIA3, UBB, H2AC4, ZBTB3, SFPQ, GNG12, DYNLRB2, HBZ, DYNLRB1, KRT1, HBG2, EIF3I, SPTAN1, EIF3H, EIF5A, GNA12, CDC42, BAG2, NONO, RPS9, TUBB4A, RHOB, RAB10, EIF2S3, C9, GNB4, UBTF, ARPC1A, C5, COL1A1, KRTAP3-2, SVIL, ILF3, NIPBL, TRAP1, KRT28, ANXA5, RPS10, EIF5A2, CAPRIN1, RDX, PABPN1, U2AF1, H3-5, RALB, HMGB2, ENO3, ARPC3, H3C2, FLNA, H2BC11, RAD23B, CTSA, HNRNPCL4, RAB5A, SPRR2F, SLC25A31, H3C10, SPRR2G, S100A11, PSMA4, ETFA, H3C6, H2AC17, LGALS1, HSP90B1, KRT32, PDLIM5, GNB1, AKR1B1, DARS1, SF3B6, KRTAP9-7, HP1BP3, H1-1, PAWR, NOLC1, SRSF3, ACTA1, MFAP1, LMO7, SLC3A2, RHOC, KRT73, CNN1, SPRR2E, KRT13, ARG1, KRTAP9-1, CYB5B, KRTAP9-3, CTSB, FMC1, LAMC1, KIF5B, PRKDC, LCE1A, RPL24, RAB3B, YWHAE, STMN1, SNRPB2, SPRR2D, HNRNPL, RPL7, ATP6V0C, RPS3, CALM1, RAB1B, BRD9, NQO1, RPS4Y2, MARCKS, GFAP, GNAO1, XRCC6, PRDX5, SNRPB, YBX3, EDIL3, G3BP2, RPL6, ARF3, H3C4, HSPA1L, PKLR, RPS25, RAB3D, KRT7, CORO1C, FUS, SNRPD1, KRT38, MPRIP, PSMC2, LMNA, RUVBL2, STAT1, HNRNPD, H2BC3, RPL35A, RPS14, MYH4, EIF2S1, ACTC1, H3-3A, LSM4, SLC25A5, H4C1, STRBP, CCT4, KRT33B, RAB3C, AHNAK, CHTOP, RPS6, RPL13, PTBP1, EHD2, INA, MAP1A, LUZP1, LYAR, TFAM, NPM1, H4C4, RPS5, HMGN1, PGK2, RBM8A, RANBP1, PPIL1, EMD, H4C5, SPRR2B, RBMX, KRT3, CLTC, DPYSL2, PABPC4, CTNND1, PABPC3, RPL23A, F2, RPL14, RHOQ, CHMP4B, HSPD1, SPECC1L, RP9, RNH1, AHSG, KPNB1, HNRNPA3, LUC7L2, RCN1, GNAT1, DYNC1LI2, KCNC2, RAN, SBSN, SNRPN, RPS15, ANXA2, H2BC13, HNRNPCL1, NUDT21, PLOD3, H1-0, MYH3, RACGAP1, NEFM, TUBA4A, SAFB2, PSMC3, H4C14, HNRNPDL, PPP1CC, RPL13A, HSPA2, RPS15A, RBMXL1, ZYX, TUBB1, CSRP1, ACTN1, H2BC12, SLC25A1, KRTAP13-2, SEC13, TPM3, PGK1, HSPA5, COL1A2, TXNDC5, BZW2, SSB, LMOD1, HRNR, VTN, RPL5, KRT222, RAB14, RPS8, CCT2, STIP1, PSMD2, APOM, HNRNPA1L2, KRT71, TUBA3C, POLDIP3, PABPC1L, KRT77, RPS23, H2AC21, EEF1A2, U2AF2, KRT78, KRT25, EEF1G, EIF4A3, H3C13, RPL32, PDE4D, PPP3CA, GSTP1, KRT20, RPA1, H2AC1, HDHD5, SERPINB12, LOC102724594, C3, TUBA8, ATP5F1A, MYH14, RPS26, RAP1B, HSPA8, H4C3, EIF5AL1, KRTAP2-1, KRT34, RPL35, FAU, XRCC1, PSMD14, H4C2, RPS13, ELAVL1, COL6A3, KRT2, TLN1, YBX2, KRT74, RBBP7, ELAPOR1, RPL17, LDHA, STAU1, PPP1R18, S100A8, FLNC, PPP3CC, H2BC1, CALML3, RAB6A, ERH, EGFR, TMSB10, H1-4, RAB39A, H2BC14, AKR1A1, SLC2A1, CAP1, NME1, RPL38, SLC25A4, EMILIN1, LSM5, KRTAP3-1, RHOG, SET, MYH11, IRF2BP2, ERBIN, FBL, PRDX3, H4C8, RPS7, RPL26, PPP1CA, PRSS3, FABP5, RAI14, PTMA, LCE1C, KRTAP9-6, KRT10, CAPZA1, PRDX1, TMOD3, H2BC17, RHOJ, RPL18, EIF4A1, PPIB, MYH6, MAGED2, PRKRA, CSTA, HSPA1A, U2AF1L4, HNRNPK, DYNC1I2, DECR1, CAPZB, RBMXL3, UBC, LCE1F, EIF3M, POTEJ, SAR1B, EIF3L, POTEI, RPL34, CFL2, GRPEL1, KHDRBS1, JUP, KRTAP3-3, H3C7, ENO1, RPL23, MYH2, NRIP1, SF3A1, ACTR3, EIF3B, RBM39, RPL27, RPL3, RPS21, VDAC2, LCE2B, MEX3A, FTH1, TAF15, RAC2, TXLNA, ARPC1B, SNW1, CASP14, HNRNPH1, RPL4, DYNC1LI1, DYNLL1, MYL9, PPIH, TRIM23, HMGB1, EEF1D, NEFL, ARGLU1, S100A9, HBB, VARS1, PAFAH1B2, TUBB6, HNRNPUL1, DSTN, ATP5F1B, CPA4, TMPO, KRT15, XRCC5, DDB1, PLEC, KRT31, MYO1B, ARPC4, H2AC16, MYH7, KRT86, CCT6A, BLMH, CBX3, LCE5A, VCP, MYL3, ACTG2, AP3D1, C1QBP, SRP9, H3C12, H2AJ, RPS4X, TUBAL3, ACTR2, RAB30, KRT76, S100A10, PCCB, RPS27, MYO1C, NSUN2, RPS16, ACTR3B, CAVIN3, EIF4G1, HNRNPF, SIPA1L1, RHOA, PRDX4, PPP3CB, NUCLEOLIN, CTNNA1, EIF3G, DES, UBA52, H2BC12L, H3C14, CD44, ARF1, CANX, POLR2H, S100A6, RPL28, H2BC9, TUBB2B, SF3B5, H2AC8, RPLP0, CTNNB1, MDH2, FLNB, HNRNPA2B1, TUBB3, H4C9, PPIAL4A, RAB4B, RPS28, UGDH, MAP4, KRT6B, TPM4, DCD, CLTA, RPL37A, ALYREF, KIF23, KRT36, AGL, SNRPG, SUB1, H2BC5, HBA1, RPAP1, RAB15, PFKP, SNRPA, DAB2, HBA2, RBMXL2, PSMD8, H4C15, AFG2B, RPL22, KRT5, RPL8, RPSA, HMGA1, TXN, HBG1, H2AX, TUBB, TUBA1A, H4C16, SPTBN1, GNAL, THRAP3, ACTN2, DYNC1H1, ACTG1, MYH8, TUBA3E, SRSF9, KRT17, RPL18A, OXSR1, YWHAZ, RTL8C, TAGLN2, ARPC2, HSPA1B, RAB33B, GNAT3, H3C3, RPL9, MRTO4, EPPK1, TUBA4B, TTBK2, HSPA6, CNN2, EIF1AX, HSP90AA1, TBCB, SERPINH1, KRTAP2-4, KRTAP9-4, SETMAR, LOC100653049, RPS17, PCBP1, RALA, HNRNPCL2, H2AC11, PABPC1L2A, TGFBI, H2AC13, EIF2S3B, F5, SNRPF, EIF1AY, ABCF1, HBE1, ARPC4-TTLL3, PSIP1, CALU, GSN, PLS1, NACA, KRT80, DDX6, RPL26L1, RPL27A, MYL6, SAR1A, RAB5B, NEXN, KRT16, ARF5, RAB8A, KRT37, CALM3, CKAP4, DHRS13, EPRS1, NME2, GAPDH, H3-4, NEFH, ARF4, KRT82, VASP, RPL30, PABPC1, MYH13, GAR1, WDR1, FLG2, COL4A1, EIF3E, SNRPD2, HNRNPH2, ALOX12B, MYH7B, TUBA3D, RRBP1, CAPZA2, SRSF1, RAB4A, DHX15, H2BC18, C8B, H1-6, PIWIL1, RAB1A, COLGALT1, CTTN, CPNE1, H4C6, MYL12B, RAB5C, EPB41L2, RPL7A, SEC61B, RAC3, PPP1R9B, IGFBP3, CDSN, COL3A1, CSRP2, VCL, PKP1, RPS2, HNRNPR, KPLCE, POTEE, RPS19, HNRNPU, TPM2, SNRPC, PCOLCE, H2BC26, HTRA1, CCT5, EEF2, EIF2S2, RAB3A, RAB37, HNRNPC, EEA1, KRTAP9-8, KRTAP2-3, RPS27A, PLOD1, HSP90AB1, COL2A1, ARHGAP1, CACNA1D, RPS11, PXDN, TMSB4X, VIM, HSPA9, GNAI3, MFGE8, H3C11, TUBA1B, CTNNA2, ARPC5, RPS12, CCT3, CIRBP, CLIC4, KRT83, DDX1, RAP1A, TGM3, KRT23, H2AC7, TARS1, RPLP1, H4C13, CCN2, RSU1, TPI1, POTEF, PFN1, MYL12A, LMNB2, ACTN4, SRP14, SNRPD3, LMNB1, AP2A1, CAST, H2AC6, ENO2, PRPH, CS, SERPINB4, CLTCL1, ALB, COPB1, ILK, SERPINE1, TRIOBP, DSG1, CCT6B, EIF5, H4C12, H2BC21, BANF1, HGF, RPL10A, EIF4A2, PKM, GNB2, PIP, HSPB1, RAB11FIP5, H2AZ2, PCBP2, RAB6B, TMEM109, HNRNPCL3, HSPG2, ATP5PF, HNRNPAB, GSDMA, STRAP, MYL6B, RPL36, GNAT2, ADRM1, TCP1, ATXN2L, YARS1, LRRC59, H2AZ1, NME1-NME2, H2AC19, EIF1B, GNAI1, MAP1B, H1-3, POSTN, PPP1R12A, IQGAP1, SERPINC1, FN1, ACTB, GRN, ACTBL2, COPA, MYH9, ACTN3, CALML5, LCE1D, PSMD7, RPL31, H2AC14, PHGDH, RPS27L, CAVIN1, HADHB, LOXL2, SH3BGRL3, NUDC, RPLP2, B2M, BASP1, GNAS, KRT27, TFRC, FLII, H3C15, SAFB, DSP, RAB43, KRTAP2-2, EEF1B2, RAB12, KRT33A, KRTAP11-1, SNU13, KRT18, KRTAP13-1, CFL1, KRT79, EEF1A1, EFHD2, ARF6, KRT35, MYL7, H2BC15, MYH10, GLB1, YWHAQ, SNRPE, SYNCRIP, GNA13, GNAI2, H3-7, RPS10-NUDT3, H2AC15, PPP2R1A, SFN, VAPA, CALD1, SF1, PABPC1L2B, KRT8, KRT9, LRRFIP2, FHL2, TUBA1C, COL8A1, TUBB8, ACTA2, AHCY, H2AC20, NES, KPRP, KRT26, EEF1E1, SLC25A6, CNN3, H2AC18, SLC1A5
Column: 44318_2025_447_MOESM12_ESM.xlsx-1645708528_userCrapDB-GENE

Genes (450): SMAD3, DNAJC8, CARS1, FLOT2, PARP14, CHST10, PPIG, GTPBP4, STOML2, CTNNBL1, ARFGAP3, KDM1A, RAB11FIP5, AP2S1, AKR1B1, NFIA, DNAJC2, AHCYL1, CAPN1, MYO6, PMM2, PFDN2, AP1M1, APBB1IP, RAD50, CALU, ACIN1, DCUN1D5, EHD4, RAB3GAP1, MRPL43, LRRC8A, RAB1B, SMARCB1, UBE2C, NCBP3, AIP, ELP5, EXOSC1, MTPN, OGDH, ZCCHC17, SURF6, TMEM109, ABHD14B, TNS1, PPFIA1, UACA, LIG3, SNRPB2, PHLDB2, HMGB3, MCRIP2, CMTR1, S100A6, ZPR1, TFCP2, FMNL1, AGFG1, PSMC1, SVIL, UBC, SEC63, CHLSN, NUP214, SRRM1, THOC5, COTL1, DDX50, CHMP5, RAD23B, BROX, THOC1, SPC24, HDAC2, RPL36A, CLK3, RGS10, AKR7L, CPSF2, TWF2, HK2, TECR, MSH6, RPS6KA4, KIF5B, HEXIM1, TCOF1, KRT75, UBXN1, ELMO2, GIT1, CDK2, DDX47, MISP, SARNP, DHX30, SENP3, SPTA1, ATAD2, RBM27, CLASP2, WBP4, PTPN12, RFC3, RFC4, SRP54, INTS6, CEP85, C4A, SMAP1, SLC25A6, FAM50A, HMCES, DRG1, RAB35, RANGAP1, SOAT1, CORO2A, PRDX5, DCTN1, NIBAN2, CSTF3, ATP5F1C, RUNX1, NUP155, KNTC1, MRPL45, BAZ1A, RSRC1, SIPA1L3, STK11IP, ESYT1, TXNDC17, KIF11, BRIX1, OLA1, HAT1, CLTA, TP53BP2, GSPT1, NOAZFP, C5, ERVFRD-1, AP2A2, CELA3A, ACOT9, PTPN11, KIAA1671, HSPBP1, TLE2, PPP1R18, GPHN, MPHOSPH10, FYTTD1, IARS2, AKR1C3, RNF20, GNA14, ATP6V1G1, MINK1, SBDS, ARHGDIB, SAP18, OAS3, NAA25, NUP85, AHNAK2, RBM12, SEPTIN8, RNF40, MKI67, CYB5R3, H2AC20, ESYT2, UAP1L1, NUP188, KIF2A, PLA2R1, TUBB4A, ACTBL2, PLCG1, CDKN2AIP, DUSP3, NCOR2, DCTN4, KHDC4, NOP10, NAPA, WDHD1, YTHDF1, SC5D, DNAAF10, DEPDC7, ERH, NCAPD2, SLC1A5, TAB1, CHCHD3, TMEM214, PARN, SCAF8, CWC25, PRMT3, CPSF3, USP15, LYN, CFAP298, POLB, LRRFIP1, KIRREL1, EXOSC6, PRKAA1, COPE, ARF5, AP1B1, EXOSC2, KRR1, GLUD1, P4HB, ZC3H14, SMARCAD1, MRPL46, SPECC1, ME2, MARK2, UTRN, EXOSC3, SMARCD3, CUL2, DERL2, ALKBH5, TRIM5, SCFD1, ATP5MF, EIF4A2, NEDD8, MEPCE, DLD, PKP4, DIP2B, CHD8, KRT13, FOXJ3, PNN, CDH1, SYNE2, NELFA, STUB1, SAFB2, BRD4, STAT3, ZNRD2, YAP1, NCAPH, PKP3, NDUFS1, RACGAP1, AGTRAP, TRIM47, UBE2M, CDK12, MLKL, SMCHD1, SPR, PFDN1, MRPS27, LRRC14, PICALM, BPTF, MYO1E, VBP1, RSL1D1, POLR2E, SCRIB, USP5, ATAD3A, BCCIP, GLRX3, HSPD1, NAP1L4, ACAT1, RBM26, C3, TMEM209, EIF5, PACSIN3, FRY, ADSL, TMED10, PEBP1, SUGP1, UFM1, CBX1, PUM2, UBA2, ORC5, PPFIBP1, H1-4, TOP2A, SRPK1, KPNA3, CSNK1A1, BZW1, NOL7, IRF2BPL, VAPA, RNF31, MBOAT7, AP3M1, PCM1, FAM162A, LRRC8C, UBE2V2, TJAP1, VTN, MCRIP1, WDR3, ZC3H11A, ANKFY1, MNAT1, KRT5, TMOD2, SNTB2, CHTOP, CCDC47, ASPH, RBMS1, SMC2, PFDN6, PSMA6, TFDP1, EMG1, PCID2, SRP9, MACF1, USP48, EIF3J, CIAO2B, CKAP5, TBCA, ZNF148, CORO7, WNK2, ZFP42, HMGN1, CNDP2, CCT4, FAM120C, ZNF622, CAV1, TASOR2, ACAT2, PHF6, CENPF, YARS1, CNOT3, POLDIP3, GTF2F1, CENPB, TCF25, YTHDC1, PPP6C, DYNLRB2, PIKFYVE, CDK1, SLC25A3, TUBA1A, MDH1, BCAP31, MBD3, MALSU1, ECH1, AP1S1, RBM3, TACC3, PPP1R13L, TMA7, PDAP1, ANO6, PPP3CA, DDX18, CTBP1, PKN1, BRD2, BCAS2, UBP1, ALDH7A1, PES1, BANP, DYNLT1, CAVIN1, BAIAP2, LMF2, RPF2, PTPN2, CAMK2D, UBE2N, WASF2, PSME3IP1, ABI1, TBK1, STMN1, AHCTF1, API5, PSMA7, LARP4B, CDC20, MGST1, WARS1, PHC2, AMPD3, NUP35, TRIR, NES, NDUFA9, DOCK9, NEK9, RAB8A, WBP2, MAGOH, UBR5, FABP5, HBS1L, CCDC124, AKAP17A, RAD21, ACTR1B, ATP6V1B2, BCL11A, EIF4E, LDAF1, TNRC18, SCAF11, PRKCA, INF2, DHX16, NKAP, ANAPC7, PAIP2, NUP93, IPO5, STK25, H2AC1, SAP30BP, CSNK2B, CALB2, GTF2B, DIAPH1, TFRC
Column: 44318_2025_447_MOESM14_ESM.xlsx-All_samples-Unnamed_0; 44318_2025_447_MOESM14_ESM.xlsx-All_samples-Gene_name

Paper: PMC12170886 (part 2 of 2)
